Paper: PMC8448860
Source: Rummagene, which extracts columns of genes from supplementary tables. Genes are given as human symbols even where the study used another organism, and not in the table's order.

Column: 41467_2021_25681_MOESM3_ESM.xlsx-Supplementary_Data_9-Supplementary_Data_9_List_of_candidate_genes_involved_in_plant_homologous_crossover
Caption: We identified transposable elements (TEs) that contributed 64.**1**  Supplementary Data
Genes (6): MSH5, MLH1, MSH4, CCNB1IP1, HFM1, BCS1L
